Source: Rummagene, which extracts columns of genes from supplementary tables. Genes are given as human symbols even where the study used another organism, and not in the table's order.

Genes (613): ABCB1, ACAT2, ACOT13, ACOT8, ACP3, ACTN4, ACTR10, ACTR8, ADAM15, ADARB1, ADK, AGAP5, AK2, ALG12, ALOX15, ALPP, AMDHD2, AMMECR1L, ANAPC13, ANG, ANKHD1, ANKRD13A, ANKRD22, ANXA5, AP1G1, AP2A2, AP3M1, AP4B1, APH1B, ARAP1, ARHGAP27, ARHGAP30, ARHGAP32, ARHGEF18, ARK2C, ARL2, ARPC5L, ASL, ATAD1, ATG9A, ATL2, ATM, ATP1A1, ATP2B1, ATP2B4, ATP5F1A, ATP6V1D, ATRIP, ATXN1L, BACH2, BCCIP, BCL2, BCR, BIRC3, BLOC1S1, BMF, BRI3, BTNL3, C17orf58, C19orf12, C3orf38, C8orf82, C9orf78, CABIN1, CACNA1D, CAMK2N1, CAPNS1, CC2D1A, CCDC17, CCDC69, CCNA2, CCND2, CCND3, CCNDBP1, CCNY, CCR2, CD28, CD33, CD46, CD8A, CD93, CDC42EP2, CDCA5, CDK20, CDK5RAP3, CDKN2D, CEPT1, CERS4, CERT1, CHCHD3, CHD3, CHD8, CHML, CHMP2A, CHRAC1, CLC, CLEC12A, CLEC4C, CLN5, CNEP1R1, CNFN, CNTNAP2, CNTRL, COA1, COL14A1, COMMD4, COMT, COPS3, COPS8, COQ8A, CORO1B, COX6C, CPEB3, CPSF2, CPVL, CR1, CREBBP, CREBRF, CRLF3, CRTAP, CRYZL1, CST7, CTDSPL, CTNNB1, CTSC, CUTA, CXCR2, CXCR4, CYB5R3, CYBRD1, CYP27A1, DAB2, DBP, DCAF12, DCAF4, DEF8, DENND1A, DENND2D, DERL1, DIABLO, DIP2A, DIPK2A, DMC1, DNAJC17, DOHH, DPM2, DTNBP1, DUSP5, DYRK1B, EBPL, ECE1, EDEM2, EEF2K, EIF3M, EIF4G2, EIF5AL1, ELAC2, ELMO2, ELOC, EMC6, ENC1, ENG, EPHA8, EPHB4, ERAP2, EVL, EXD2, EXOSC1, EXT2, FAAH, FAAP20, FAF1, FAM120AOS, FAM120B, FAM241A, FAM50B, FAM53B, FBXL15, FBXO7, FBXW11, FEN1, FGGY, FH, FKBP14, FN3KRP, FNBP1, FOXC1, FTH1, FUT4, FYN, FYTTD1, GALK1, GAMT, GLB1, GLIPR1, GNB4, GNG7, GRB2, GSTO1, GTF2F2, GTF2H1, GTF3C1, GTF3C3, GTF3C6, GUK1, H3C13, HCST, HDGFL2, HERC1, HERC4, HIP1R, HLA-A, HMGB1, HNRNPDL, HNRNPK, HSPA1L, IDE, IFIT1, IGF1R, IGLL1, IL11RA, IL16, IMPDH2, INF2, INPP5E, IP6K2, IRAG1, ISYNA1, ITGA10, ITGA2B, ITGB1, JADE1, JUP, KAT8, KCNH2, KIAA0319L, KIAA0513, KIF26B, KLRC1, KNTC1, KPNA4, LAMP3, LANCL1, LCK, LETMD1, LGR6, LMBR1L, LNPK, LPAR2, LPCAT3, LRBA, LRP8, LRRC25, LSM1, LTAP1, LYRM4, MAF1, MAL, MAP3K2, MAP3K20, MAPK1, MAPKAPK3, MAPRE1, MAVS, MAX, MBTPS1, MCRS1, MCTP2, METRNL, MFAP1, MFN2, MGAT2, MGRN1, MGST2, MIF, MRPL17, MRPL3, MRPL41, MRPL43, MRPL48, MRPS12, MRPS16, MRPS18A, MRPS21, MRPS34, MRPS7, MRRF, MSRB2, MTMR14, MTMR3, MTX2, MVP, MYH9, MYL4, MYOF, MZT2A, N4BP2, NAA20, NAAA, NACA, NAPEPLD, NAT14, NAXD, NDUFA13, NDUFAF2, NDUFB10, NECAB2, NELL2, NEMP1, NFATC3, NFIA, NFKBIZ, NFU1, NGRN, NIBAN3, NIPSNAP2, NKAPD1, NME1, NOD2, NOP56, NRGN, NSA2, NSG1, NSUN3, NUBP2, NUP58, NUP98, OAS1, OAT, OCIAD2, OLIG2, ORC5, OSBP2, OSBPL1A, OSGEP, OTUB1, OVGP1, P2RY13, PA2G4, PAICS, PAK4, PAM, PAPSS1, PARP16, PARP6, PARP9, PAXBP1, PAXX, PCM1, PDS5A, PEG3, PGM5, PHACTR1, PHETA1, PHYH, PIEZO1, PIK3IP1, PKP4, PLCD1, PLCG1, PLCH2, PLXNA2, PNPT1, POLA2, POLE3, POLR3H, POMC, POP4, POU2AF1, PPFIBP2, PPIL3, PPP1CB, PPP2CA, PPP2R2B, PPP2R3A, PPP2R5E, PPP4R3B, PRDX2, PREPL, PRKAB1, PRMT5, PRPSAP2, PSD4, PSMA6, PSMC4, PSMC6, PTAFR, PTCRA, PTEN, PTGDS, PTPN6, PTPRC, PTPRE, PUM2, PUS7, PWP1, PXMP4, PYHIN1, PYM1, QSOX2, RABL2A, RAD17, RAP1A, RAP1GDS1, RBM7, RBP7, RCC1, RCC1L, REEP4, REPIN1, RERE, RETSAT, RFC4, RFNG, RGS12, RHOT1, RINT1, RNASE10, RNASE6, RNF11, RNF146, RNLS, RNPS1, ROBO3, RPL13, RPL17, RPL18A, RPL23A, RPL31, RPL32, RPL35A, RPL7L1, RPS25, RPS26, RPS6, RPS6KB2, RPS6KC1, RRBP1, RRP12, RRP7A, RUFY1, S1PR3, S1PR4, SAMD14, SAMD3, SAP25, SBF2, SBK1, SCARB1, SCD, SCRN1, SDE2, SEC22C, SEC31A, SELENOM, SERTAD1, SF3B2, SFI1, SFMBT1, SH2D3C, SH3GLB1, SHC1, SHMT1, SHTN1, SIGLEC5, SIK3, SIPA1, SIPA1L2, SIRPA, SIRPB1, SIRT7, SKAP1, SKAP2, SLAMF1, SLC25A3, SLC30A9, SLC33A2, SLC35A4, SLC35B3, SLC38A1, SLC39A1, SLC39A8, SLC41A3, SLC4A5, SLC67A2, SLC7A1, SLC9A4, SLTM, SMAP1, SMARCA5, SMIM14, SMIM5, SON, SOX13, SPATA2L, SPCS1, SPCS3, SPOP, SRI, SRP54, SRP9, SRSF1, SRSF10, SSBP1, SSRP1, ST3GAL1, ST3GAL5, ST8SIA4, STAB1, STK3, STN1, STX2, STX6, SUMO2, SYNJ2, SYNJ2BP, TAF6L, TAP2, TARBP2, TARS2, TAS2R10, TAX1BP1, TBC1D9B, TCF4, TCTN1, TDRD1, TERF2, TES, TESC, THAP4, THBS1, THOP1, TLK2, TM9SF1, TMCC1, TMEM121B, TMEM176A, TMEM185B, TMEM192, TMEM259, TMEM267, TMEM51, TMX1, TNFAIP3, TNFRSF10A, TNIK, TNPO3, TOB1, TOR1A, TPI1, TPK1, TPM3, TPST2, TRAF3IP2, TRAPPC6B, TRIM10, TRIM14, TRIM28, TRIM5, TSTD2, TTC9C, UAP1, UBA7, UBE2D3, UBE2G2, UBL5, UBN1, UBR3, UBXN2A, UBXN6, UFC1, UFSP2, UPF2, UPF3A, USP15, USP16, VARS1, VAV3, VRK1, WARS1, WDR12, WDR53, WDR74, XRN1, YTHDF2, ZAP70, ZBTB39, ZC2HC1A, ZDHHC16, ZDHHC18, ZFAND2B, ZNF136, ZNF22, ZNF232, ZNF234, ZNF264, ZNF319, ZNF430, ZNF480, ZNF500, ZNF559, ZNF586, ZNF616, ZNF622, ZNF626, ZNF652, ZNF683, ZNF691, ZNF692, ZNF706, ZNF791, ZNF800, ZUP1
Column: 41398_2021_1756_MOESM1_ESM.xlsx-8_male_GR_eQTLs-Gene_symbol
Caption: differential GR-response gene expression analysis (combined GR-DEA) in all participants controlling for sex (Fig. **1**)  Supplementary Tables (all)

Paper: PMC8669026 (part 5 of 5)
